Paper: PMC6689741
Source: Rummagene, which extracts columns of genes from supplementary tables. Genes are given as human symbols even where the study used another organism, and not in the table's order.

Column: physrev.00010.2018.nxml--Molecule
Caption: also other sources of cytokine production besides immune cells, such as endothelial cells (see **TABLE 3**)  Humoral immune molecules and their cellular sources of productionIL-6TNFIL-1IL-1raIL-2IL-12IFN-γIL-4IL-10ImmunoglobulinsComplement proteins
Genes (7): IL10, IL1B, IL1RN, IL2, IL4, IL6, TNF
